Paper: PMC7085219
Source: Rummagene, which extracts columns of genes from supplementary tables. Genes are given as human symbols even where the study used another organism, and not in the table's order.

Column: ijmsv17p0599.nxml--Gene
Caption: Total RNA was extracted from the cells or tissues with a 260/280 ratio between **1**  The primers using in qRT-PCR analysisLRCH1T-betGATA3RORCFoxp3CXCR4GAPDH
Genes (6): CXCR4, GAPDH, GATA3, LRCH1, RORC, TBX21
